Source: Rummagene, which extracts columns of genes from supplementary tables. Genes are given as human symbols even where the study used another organism, and not in the table's order.

Genes (162): NLRP1 ACTR1A CPEB3 SLC25A36 EVI2B WIPF2 F13A1 C5AR1 TUBB6 GASK1B SEMA3D CDRT4 KRT81 PRICKLE4 LAPTM5 TCN1 ADORA2A ZSWIM9 UMAD1 KIAA1614 PLA2G15 ITGA10 LSP1 RAB43 SCN3B RGPD3 ARPC5 ANO1 FGFBP3 TBX2 ATOH8 ZNF177 TLR6 MPZL1 NR4A2 BEST1 BIRC3 CD22 AK4 LMX1B BIVM SAMD12 DTX4 IL4I1 SOX21 KBTBD8 G0S2 ADAM19 IFITM10 ERCC5 SAPCD1 TNFRSF19 SLC17A7 COL13A1 TBX6 CHML RNF182 SPC24 STC1 NPIPB5 DHFR LRRC8D HSPE1-MOB4 SLC47A1 RUMY3 LEPROT RFX7 ZNF25 ADNP GOLT1B SERPINA3 KRT15 ANKRD36 INHBA ARPC4-TTLL3 TTPAL CXCL1 ZBTB38 CCDC9B SPIN2B SCARA5 SUOX HCN4 AKNAD1 SCHIP1 BCLAF1P2 CENPF PLCH2 GPSM3 RIF1 PCDHB2 PDE4B ZNF155 RAB31 NKTR TEAD1 MARCHF1 TOMM6 CEACAM1 SNURF CDKN1A A4GALT STAT5A CHURC1-FNTB CALB2 KCTD7 B3GAT2 FLRT1 RASSF5 ZNF260 CENPE ZNF559-ZNF177 ZNF284 APOLD1 ISY1-RAB43 CEP135 TEN1 SPATA12 EMP1 CBLL1 TWNK DIO3 GULP1 NAV3 PLCXD3 ADGRF4 ZNF114 UACA LHFPL5 ARHGDIB ABCA1 KCNC1 CCPG1 SPEG RAET1E STBD1 CYTH4 GLIPR1 PRKAR1A PCDHGB1 IFNAR2-IL10RB CCDC186 C1orf21 ATF3 FAM47E-STBD1 PCDHA13 MFSD2B SLITRK6 ANKRD23 MECOM F8A3 RASL10B CCN3 DCTN5 ZNF641 KIF14 RYR3 ITGA2 TMEM158 CEP162 SPTB PDXP
Column: aging-13-203623-s002.xlsx-Sheet1-Supplementary_Table_1_A_complete_list_of_genes_identified_in_PANC-1_cells_with_and_without_MA_treatment
Caption: MA treated PANC-1 and PANC-1 cells, comprising 79 up-regulated genes and 159 down-regulated genes (**Supplementary Table 1**)

Genes (165): BIVM SCARA5 SLC17A7 AKNAD1 RFX7 SPC24 MFSD2B CDKN1A RGPD3 ERCC5 SLITRK6 MPZL1 BEST1 CALB2 KRT81 DHFR SPATA12 ZNF559-ZNF177 GLIPR1 PCDHA13 CYTH4 CDRT4 PCDHGB1 A4GALT ANKRD36 ITGA2 PLA2G15 B3GAT2 TEN1 CXCL1 SNURF STC1 TNFRSF19 SOX21 ADGRF4 ATF3 RIF1 KIF14 TTPAL RYR3 ADAM19 NAV3 PLCH2 GOLT1B SEMA3D ATOH8 CENPF ANO1 LAPTM5 SPTB ZNF260 APOLD1 CCN3 PRICKLE4 BCLAF1P2 PDE4B FLRT1 C5AR1 SLC25A36 TUBB6 PDXP CHML F8A3 COL13A1 PLCXD3 F13A1 RAB43 TMEM158 CHURC1-FNTB FGFBP3 KRT15 GPSM3 AK4 NR4A2 ARPC4-TTLL3 G0S2 ATXN7 LEPROT DIO3 H2AC19 MECOM KCNC1 C1orf21 TCN1 SAMD12 ZNF155 CEACAM1 ZNF284 FAM47E-STBD1 TEAD1 LHFPL5 CBLL1 ARPC5 RAB31 BIRC3 CCDC186 SCHIP1 ZNF177 INHBA SCN3B TLR6 TMC6 CEP162 LSP1 ZBTB38 KIAA1614 WIPF2 MARCHF1 MATR3 RUMY3 UMAD1 RASSF5 RNF182 ADORA2A IL4I1 CCPG1 GULP1 NKTR HCN4 DCTN5 PCDHB2 ITGA10 RAET1E HSPE1-MOB4 PRKAR1A ZNF114 ZNF641 TBX2 STBD1 EVI2B CD22 ANKRD23 IFITM10 STAT5A ARHGDIB DTX4 ZSWIM9 LMX1B ADNP SERPINA3 TOMM6 CEP135 GASK1B SAPCD1 SLC47A1 ACTR1A CPEB3 CCDC9B TWNK EMP1 ZNF25 RASL10B ABCA1 CENPE NLRP1 ISY1-RAB43 SUOX NPIPB5 KBTBD8 KCTD7 TBX6 LRRC8D UACA SPEG SPIN2B
Column: aging-13-203623-s002.xlsx-Sheet1-Unnamed_1
Caption: MA treated PANC-1 and PANC-1 cells, comprising 79 up-regulated genes and 159 down-regulated genes (**Supplementary Table 1**)

Genes (55): TPM4 ULK1 OR5AC2 TPM3 PRKCE JAG1 TPM1 UNC93B1 FAM184B C9 KCTD11 GALE RAMAC TCEA3 NSRP1 KRT71 CNN3 ARMC1 TPM2 ASL PLEKHG2 BRD9 APOE HSPB1 ELOVL2 A2M CISD1 PLEKHA5 HP CALD1 L1CAM SCRN1 POLR3C MAOA MYH11 DYNC2I2 AHSG ZCCHC17 GLT8D1 DHX34 UBE2C IGSF3 VKORC1 ALAS1 SLC30A6 SLC7A11 HBG1 C7 SPAST FTL PPP1R14A POLR1F VCAM1 LSM4 GRIA4
Column: aging-13-203623-s004.xlsx-MA_PANC1_VS_PANC1-Unnamed_1
Caption: down-regulated were identified (fold change >= 1.2 or <=0.8333 and p value < 0.05) (**Supplementary Table 3**)

Paper: PMC8544341
